Paper: PMC10556688
Gene lists read by software from the paper's tables and supplementary files (Rummagene). Names were converted to human gene symbols, whatever the organism studied; row order is not kept.

Column: fneur-14-1251885.nxml--Unnamed_1
Caption: recently identified in July 2023 (10), with the most relevant studies with references listed (**Table 1**)  Preclinical animal and laboratory studiesSARM1GARSNEFLIGHMBP2MPZ, GJB1SH3TC2CBA, FIG4MANFPMP22, shRNAPMP22, miRPMP22, siRNAPMP22NT-3
Genes (6): FIG4 IGHMBP2 MPZ NEFL PMP22 SH3TC2

Column: fneur-14-1251885.nxml--Unnamed_3
Genes (7): IGHMBP2 MANF NEFL NTF3 PMP22 SARM1 SH3TC2
